Paper: PMC5928582
Gene lists read by software from the paper's tables and supplementary files (Rummagene). Names were converted to human gene symbols, whatever the organism studied; row order is not kept.

Column: 12263_2018_602_MOESM3_ESM.xlsx-Sheet1-Symbol
Caption: compared the control and high glucose-treated groups, we identified a total of 297 and **3**  Table S3. The list of the significantly upregulated genes under high glucose treatment condition (297 genes). (XLSX 85 kb)
Genes (267): PPP1CB, POLE3, CSTF2T, ERH, IFITM1, PLAAT3, ANG, CIB1, MTURN, SRSF5, ANAPC13, CDCP1, GORASP2, INTS2, FAM135A, LZTFL1, C1orf52, RBBP9, TRMT13, UNC50, RAB23, CBR4, SLC39A10, LCN15, MOB4, ANXA1, PRP4K, ZNF562, CHD1, ECHDC1, RRAS, PAPOLA, FAR1, USP38, NXT2, LUC7L3, PRNP, LAMTOR3, OAS1, SLC4A7, DLL3, HES6, ACVR2A, LEPROTL1, APOD, UBE2Q2, NOAZFP, SPACA6, G3BP2, TIGD7, GSPT2, ECT2, N4BP2L2, LEPR, METTL4, KLF11, ACYP1, WDR72, H2BC12, PIK3R1, TXNDC12, SS18L2, MCUB, ISG20, TDP2, SEC22B, SPIN4, TXNIP, KIFBP, ZNF146, DNAJC10, TMEM106B, ARRDC4, XPR1, UBE2L6, ICA1, CEACAM7, CHMP5, BBOX1, NDFIP2, ZRANB2, DMAC1, ST13, SELENOK, ADO, ZNF680, ZNF615, HNRNPH3, EIF1AX, RFX7, IGIP, ACER3, DDX46, EIF5A2, COA5, L3MBTL3, RPIA, AP1AR, DPH6, GALK2, RNPC3, BAAT, QPCT, RPS17, CRABP2, CCND2, FYTTD1, SMC6, TCEAL9, PREPL, PDK4, UBE2J1, CRY1, SRI, SRP72, NXT1, TTC4, GBP2, UFM1, PARP3, EIF4E3, PEX11B, DKC1, ATG5, SERF2, PCMT1, LGALS1, PCK1, H1-2, ARL6IP5, HLA-B, MINDY3, FHIP2A, SRSF7, EGLN3, PPHLN1, TICAM2, OGA, ELOVL5, ANAPC16, ZNF559, ARPC2, TCFL5, MSLN, DNAJC25, CLDND2, ZBED8, PRSS23, RO60, ARL6IP1, RPL26, THUMPD1, CDC42EP5, DACH1, CCDC47, MSANTD4, TMED7, FAM76B, ALG10B, PLEKHA1, BCCIP, BIRC3, TSPO, TAP1, MYO1B, RPS6KC1, PEA15, DCAKD, DSC2, C6orf120, USP15, FOXC1, UTP3, HSPA13, MORF4L1, IER3, ARMCX3, SRP14, EEF1A2, TXNDC5, HOXB8, DDIT4L, SLC66A3, OSTC, FAM89A, AASDHPPT, HMGB1, DNAJC15, SKP1, NFE2L3, MYADM, CLC, ZNF337, BMP4, TMEM128, ORMDL1, RLIG1, TMEM216, VPS36, TFB2M, PRPS2, RAB18, MLLT11, MAT2A, YIPF5, GCA, RBM12, CSTF3, DGUOK, HNRNPDL, SRP54, NAA25, TACSTD2, SPIRE1, RPL9, CEACAM6, TIPRL, CLDN12, STARD3NL, REEP5, NCBP2, GPR180, CCP110, IFIT2, CDC50A, KDELR3, RBM17, GAR1, ZNF706, GOLT1B, LARP1B, FKBP1A, FBXO3, ANXA7, ARL4A, UBE2N, SRPX, AMD1, SPRY2, H2AJ, MCEE, TRIM55, GCLC, TMX1, PPIC, ZFC3H1, IER3IP1, SLC35A1, PPAT, ZNF614, ATP5MK, H2AZ1, OXLD1, TUBA4A, S100P, HMGN4, ZNF512, ZP3, C11orf58, IRF2BP2, BTG3, UBL5, WDR83OS, HNRNPC, OGT, HCFC1R1, IFIH1

Column: 12263_2018_602_MOESM2_ESM.xlsx-Sheet1-Symbol
Caption: When we compared the control and high glucose-treated groups, we identified a total of **2**  Table S2. The list of the significantly downregulated genes under high glucose treatment condition (382 genes). (XLSX 89 kb)
Genes (284): SYTL2, TKT, NCAPD2, ITIH2, ATF4, DPP7, CAPN12, SLC39A4, BAG6, INPPL1, FBXO17, CREB3L2, ACAA1, DAP, GOLGA8A, PTDSS1, NCOR2, ST6GAL1, PLEKHA4, FGG, CHST3, DOCK7, CCN1, SLC7A2, ZNF395, FXYD2, CFB, CITED2, RBFOX2, WTAP, DUSP1, PLTP, ORM2, ELL2, RERE, ACO2, MSMB, SOCS2, DCAF11, APOC1, NTF3, HABP2, PEG10, RNF214, VTN, SGSH, CHST7, KDM2A, ERF, TRNP1, TLN2, RXRA, SCARB1, BCAR3, NELFCD, CST1, SPINT1, GBA3, SOAT2, ANO9, KRT19, P3H2, AGPAT2, HHEX, SHROOM3, AKR1D1, PYGL, AHSG, PVR, SLC22A9, PSMD4, ODAM, FMOD, HDGF, PFKL, SDHA, TFPI, SP5, PZP, TBC1D4, SLC35D2, SLC39A14, ATRN, CSNK1D, NAALAD2, PPFIA1, CKAP4, AMOT, TRIM24, NECTIN2, BRD7, SAT2, KYNU, UGT1A6, LHFPL2, OAT, SPTBN1, EIF4H, KANK4, SPTLC3, MARVELD3, CRK, APOE, PAPSS2, ALDOA, ALB, SP8, GPC3, FRAS1, RAD21, CD99, RMND1, HMGA1, CLTA, DSP, SMARCB1, EPHB4, ABCC6, GSN, DHRS3, MYO1A, ABCC4, APOH, APEX1, BCL3, SPATS2, PLEKHG6, RRBP1, ALDH2, TMEM45A, KIF13B, IRX5, RPS9, DRAM1, ACTB, DIAPH1, IRX3, MPRIP, CPN1, CTDSP1, MGAT4B, PLCG1, FGFR4, ERBB2, PAK4, TIA1, EXOC6, A2M, PHLDA1, SERPIND1, GTF2IRD1, B4GALT1, TNIP1, SLC25A6, BLTP3B, SPAG4, SLC22A23, WASF2, DACT2, PIM1, ASXL1, BIN1, SLC26A6, NEU1, PRR5, MTFP1, JUP, MYO1D, CEBPD, CALD1, LAMA1, CDT1, FOXO3, ATP1A1, GLDC, MYH14, MINDY1, RHOBTB3, CDC42EP4, CDK5RAP3, SNRNP70, HERPUD1, PGD, ACTG1, RGN, GYG2, PGAM1, TYRO3, ACIN1, ZFP36L2, SUPT6H, HIC2, CXXC5, SIAH2, LRP1, PGAM4, IRF2BP2, NHSL3, DPYSL3, TCF7L2, GBF1, ZNF219, MOV10, CBX4, FLNB, PIGO, MOCS1, TEF, ITPK1, GPC5, UAP1L1, IGF2, GRB10, SPAG9, DYNC1H1, PHGDH, ARFGEF2, CAPN5, RIT1, ABCA1, PPP1CA, SFMBT1, POTEF, CAMK2G, EEF1D, USF2, LAMB1, PFKFB3, CIRBP, FZD5, SLC25A1, FOXM1, RPS2, MBD6, TMEM160, POLE, KHDRBS3, PRKCZ, SLC16A10, GRB7, ZNF444, DKK3, A1CF, RBMX, SNTB1, PRKDC, GCAT, PPP1R13L, TMPRSS6, PFKP, ADCY6, ANXA9, TRIM28, ALDH6A1, CES1, IGFBP4, NCOA6, CDK18, PKM, DAPK1, CCN2, HAVCR1, RASD1, FBLN1, MTUS1, LARP1, ASGR2, CRTAP, YEATS2, AGFG2, SNX5, CPNE1, VIL1, TMEM94, PKP2, STAP2, HMGCS2, RIMS4, NFE2L1, MYCN, PTPRM, SORL1, TACC2, ERGIC3
